Paper: PMC7226196
Source: Rummagene, which extracts columns of genes from supplementary tables. Genes are given as human symbols even where the study used another organism, and not in the table's order.

Column: CAS-111-1631-s002.xlsx-Sheet1-Table_S1_TaqMan_assays_used_in_this_study
Caption: used as endogenous control. TaqMan assay IDs and primer sequences are listed in Tables **S1**  Table S1  Click here for additional data file
Genes (15): AEBP1, ANTXR1, CYGB, FMO3, GAPDH, GPX8, IBSP, IL7R, OLFML1, PLEKHH3, SAMD14, SYDE1, TBX2, TRPV2, WNT2

Column: CAS-111-1631-s003.xlsx-Sheet1-Table_S2_Sequences_of_the_primers_used_in_this_study
Caption: endogenous control. TaqMan assay IDs and primer sequences are listed in Tables S1 and **S2**  Table S2  Click here for additional data file
Genes (7): ACTB, AEBP1, AQP1, GJA4, POSTN, SELE, SEMA3G
